Paper: PMC10316272
Gene lists read by software from the paper's tables and supplementary files (Rummagene). Names were converted to human gene symbols, whatever the organism studied; row order is not kept.

Column: 2022_282035_KHANDELWAL_SUPPL.pdf-4-Upregulated_Gene
Genes (16): CA8, CHIT1, COTL1, CXCL16, DNAJA1, FHAD1, FSD1L, GPR15, HBB, LYAR, MAPDA, MARCO, MCRIP1, TM4SF4, YBX2, ZBTB38

Column: 2022_282035_KHANDELWAL_SUPPL.pdf-7-Unnamed_0
Genes (10): AQP8, AREG, CCL18, CD274, CHI3L1, HMGCS2, IDO1, ITLN1, SETD7, TIGIT

Column: 1081803.pdf-3-Unnamed_1
Genes (19): ACKR4, AQP9, CHI3L1, CLEC4E, CXCL11, CXCR2, DUOXA2, FCGR3B, FPR2, IDO1, KRT7, MARCO, MMP10, MMP3, MMP7, S100A8, SERPINA3, TM4SF4, TNFRSF6B

Column: 1081803.pdf-4-Unnamed_1
Genes (19): AMACR, B3GNT8, CDC14A, DMTN, ENPP1, FSD1L, GPR15, HMGCS2, KCNJ2, MCOLN2, NPY1R, PANK1, PPARGC1A, PPP2R3A, SLC36A1, SPATA24, SPMIP6, TMCC3, YBX2

Column: 2022_282035_KHANDELWAL_DATASET2_SUPPL.xlsx-Hubs-Gene_Symbol; 2022_282035_KHANDELWAL_DATASET2_SUPPL.xlsx-Hubs-Uodated_Gene_Symbol
Genes (125): ACADS, ACVR1, ADPGK, AKR1A1, AMACR, AMPD1, ANGPT1, AP1S3, APOL4, AQP8, ATP6V1F, B3GALT6, BATF3, BAZ1A, BCL2A1, C1orf54, C6orf136, CASP4, CBFB, CCND1, CD68, CEBPZ, CFAP298, CIMAP1B, CNPY3, COPS9, CSTF2T, CTSK, CXCL10, CXCL16, DDX10, DHRS11, DHX34, DNASE2, DUSP10, ENTR1, FCGR1A, FUT4, GBP1, GNA15, GNL2, GSAP, GZMB, H2BC18, HAPLN3, HAUS7, HSP90AA1, IFI16, IFI30, IFI44, IFT22, IL12RB1, IPPK, KCNJ2, KYNU, LAP3, MAGOH, MAGOHB, MANEAL, MCOLN2, MCRIP1, MED8, MIIP, MR1, MRM2, MRPL17, MRPL57, MT-CO1, MT-ND1, MT-ND4L, MYH15, NAA10, NMI, NOL6, NUP35, NUP93, PARP9, PAXX, PCDHB15, PCK1, PGLS, PHF20, PIAS4, POLR1H, POLR2G, POMGNT1, PPARGC1A, PPIL1, PRPF8, PSMG3, PXDC1, RAD51D, RBMX2, RCN1, REEP5, RHBDF2, RIPOR2, SAMD9L, SAR1A, SART1, SELP, SERTAD1, SH3BGRL, SHFL, SHISA5, SLC15A3, SLC17A4, SLC26A2, SLC6A20, SLC71A2, SPOUT1, STAT1, SULT1A2, TCIM, TFPT, TMEM161A, TMEM165, TMEM236, TNFSF13B, TRPV2, TYMP, VAMP5, ZCCHC2, ZMYND15, ZNF101

Column: 2022_282035_KHANDELWAL_DATASET2_SUPPL.xlsx-All_Modules_Enrichment-M33_GeneSet
Genes (10): ACVR1, CASP4, H2BC18, IFI44, MR1, PCDHB15, PXDC1, SART1, SLC6A20, ZMYND15

Column: 2022_282035_KHANDELWAL_DATASET1_SUPPL.xlsx-164DEG_GVHD-Gene; 2022_282035_KHANDELWAL_DATASET1_SUPPL.xlsx-fresh_and_FFPE-Gene
Genes (162): ACKR4, ACSL4, ADAMTS4, AMACR, ANXA1, AOPEP, APOL1, APOL2, APOL3, APOL4, AQP9, B3GNT8, BATF3, BCL2A1, BLVRA, C1orf115, C1orf162, CA8, CARD6, CATSPERB, CD274, CDC14A, CEBPB, CHI3L1, CHIT1, CHST2, CIMAP1B, CLEC2B, CLEC4E, COTL1, CSF3R, CSTA, CTSH, CTSK, CXCL10, CXCL11, CXCL16, CXCL3, CXCR2, DMTN, DNAJA1, DUOXA2, DUSP10, DUSP4, ENPP1, EPSTI1, ETV7, FAM20A, FAM20C, FBXO6, FCGR1A, FCGR3A, FCGR3B, FHAD1, FPR1, FPR2, FSD1L, FXYD5, GBP1, GBP2, GBP4, GJA4, GNA15, GPR15, GPR4, GPRC5B, GZMB, HAPLN3, HBA2, HBB, HBEGF, HLA-DQB1, HMGCS2, HSD11B1, HSPA6, IDO1, IFI16, IFI30, IFI44, IFI44L, IFI6, IFIT3, IFITM3, ITGB2, KCNJ2, KLF2, KRT7, KYNU, LAP3, LCN10, LILRA5, LILRA6, LILRB3, LY6E, LYAR, MAPDA, MARCO, MCOLN2, MCRIP1, MMP1, MMP10, MMP3, MMP7, MNDA, MR1, MRAS, NMI, NNMT, NPY1R, OAS2, OAS3, PACC1, PANK1, PARP9, PLA1A, PPARGC1A, PPP2R3A, PSMB9, RAMP3, RGCC, S100A11, S100A8, S100A9, SAMD9L, SELP, SERPINA3, SERPING1, SHFL, SLAMF8, SLC15A3, SLC36A1, SLC6A20, SNX10, SOCS1, SPATA24, SPMIP6, ST3GAL5, STAT1, STEAP4, SUCNR1, TBXAS1, TCIM, TGM2, THBD, TIE1, TIMP1, TLR2, TM4SF4, TMCC3, TNFRSF6B, TRIM40, TRPV2, TYMP, UBE2L6, UNC13D, VAMP5, VNN2, WARS1, XKR9, YBX2, ZBTB38, ZMYND15

Column: 2022_282035_KHANDELWAL_DATASET1_SUPPL.xlsx-fresh_and_FFPE-Gene_ID
Genes (159): ACSL4, ADAMTS4, AMACR, ANXA1, AOPEP, APOL1, APOL2, APOL3, APOL4, AQP9, B3GNT8, BATF3, BCL2A1, BLVRA, C1orf115, C1orf162, CA8, CARD6, CATSPERB, CD274, CDC14A, CEBPB, CHI3L1, CHIT1, CHST2, CIMAP1B, CLEC2B, CLEC4E, COTL1, CSF3R, CSTA, CTSH, CTSK, CXCL10, CXCL11, CXCL16, CXCL3, CXCR2, DNAJA1, DUOXA2, DUSP10, DUSP4, ENPP1, EPSTI1, ETV7, FAM20A, FAM20C, FBXO6, FCGR1A, FCGR3A, FCGR3B, FHAD1, FPR1, FPR2, FSD1L, FXYD5, GBP1, GBP2, GBP4, GJA4, GNA15, GPR15, GPR4, GPRC5B, GZMB, HAPLN3, HBA2, HBB, HBEGF, HLA-DQB1, HMGCS2, HSD11B1, HSPA6, IDO1, IFI16, IFI30, IFI44, IFI44L, IFI6, IFIT3, IFITM3, ITGB2, KCNJ2, KLF2, KRT7, KYNU, LAP3, LCN10, LILRA5, LILRA6, LILRB3, LY6E, LYAR, MAPDA, MARCO, MCOLN2, MCRIP1, MMP1, MMP10, MMP3, MMP7, MNDA, MR1, MRAS, NMI, NNMT, NPY1R, OAS2, OAS3, PACC1, PANK1, PARP9, PLA1A, PPARGC1A, PPP2R3A, PSMB9, RAMP3, RGCC, S100A11, S100A8, S100A9, SAMD9L, SELP, SERPINA3, SERPING1, SHFL, SLAMF8, SLC15A3, SLC36A1, SLC6A20, SNX10, SOCS1, SPATA24, SPMIP6, ST3GAL5, STAT1, STEAP4, SUCNR1, TBXAS1, TCIM, TGM2, THBD, TIE1, TIMP1, TLR2, TM4SF4, TMCC3, TRIM40, TRPV2, TYMP, UBE2L6, UNC13D, VAMP5, VNN2, WARS1, XKR9, YBX2, ZBTB38, ZMYND15
